Gene lists read by software from the paper's tables and supplementary files (Rummagene). Names were converted to human gene symbols, whatever the organism studied; row order is not kept.

Genes (405): RNF40, STAT6, PCDHA13, MED13, UNC45A, ATP2A3, TAS2R60, RIN3, FURIN, SYT17, PAM, TSNARE1, MLH1, LBH, TRANK1, ERBB2, DHX40, ZNF668, RNASEH2C, PPA2, GDAP1L1, TENT4A, COL20A1, ZNF117, SLC7A6, RNF185, TMEM163, PGAP3, TREM2, SIPA1L2, NT5DC2, NUCKS1, LAT, LMAN2L, SDCCAG8, SETD6, HSD17B1, KCNQ5, EVI5, B4GALT3, GDPD3, KLHL7, TEC, MPHOSPH9, CDC23, FLAD1, ZNF232, ZCWPW1, CAMLG, ANKRD23, SLC28A1, MS4A14, FADS2, FBXL20, CYP2D6, SETDB2, TNPO3, ACSM1, CYLD, ACVR2A, CNOT1, EIF3C, ANKRD39, LRRC57, NOD2, CD37, BIN3, TAF6, QPRT, CCDC7, MLX, ZNF646, PM20D2, TLK2, NUP160, SLC24A4, VPS26B, KEAP1, LRRK2, ZNF273, NUP88, UBE2J2, GPR108, NDUFA2, CCAR2, PPIP5K2, NME8, PLEC, SULT1A1, CELF1, ZNF140, CSTF1, SRPK2, QRICH1, TAOK2, PICALM, SESN3, PCCB, SPNS1, HSD3B7, SLC26A1, SCHIP1, NUPR1, SNX19, INO80E, IMMP2L, FGF3, TUFM, CD33, FES, TUBG2, SULT1A2, INPP5D, SETD1A, CDC37, ZNF843, JADE2, CBL, STK39, FGF20, SPI1, NCKIPSD, KLHL8, TSPAN31, DALRD3, INPP5F, TMEM116, DNAJC6, CENATAC, NEK4, MS4A7, FBXL12, CPAMD8, PAGR1, SPATA1, MS4A4A, HAUS2, FERMT3, DGAT1, ACTR5, KPNA1, KPNA3, NT5C2, BORCS7, VKORC1, COASY, GCH1, MAP3K2, P2RY12, ZNF747, ARFGAP2, CTSH, NEK1, ZFYVE21, DBNDD2, APOA2, RSPRY1, VAMP4, TMCO6, RABEP1, RGS6, ASPHD1, CTF1, ZNF592, MS4A4E, NSL1, PDLIM2, PSMC3, ZBTB4, ALDH2, CYP2D7, IK, PYCR2, USP6NL, MAD1L1, NUP42, ATP6V0A1, GPR176, CR1, TMEM54, PTPRJ, FCER1G, SBNO1, ASAP3, SGSM2, RPL27, CLCN3, TMEM219, AGAP5, CASS4, GPR141, POLR2M, NCSTN, FCGR2A, RAP1GAP2, CTSB, SEC24C, MAPKAPK5, ACO2, ATXN2L, NMD3, DCAF16, SEMA4A, MXD3, SH3RF1, TSPOAP1, ZCCHC2, SLC9A5, TBX6, FAM53C, PPP1R13B, DCTPP1, CISD2, LAMB2, HVCN1, KXD1, MAU2, MPND, GBF1, MEX3C, KCTD13, ASAP1, PRSS53, XPNPEP3, CFL1, MIEN1, GNGT2, OS9, SACK1F, LEPROT, PRMT7, RAI1, PRSS8, NDUFS3, MEF2B, AP1M2, STIP1, RAB29, LPAR2, MARK3, ZNF862, NR1H3, CLDN18, RABGEF1, LAMTOR4, TAS2R41, SNAP91, GPRC5B, SRD5A1, EFEMP2, CHRNB1, IFRD1, DOC2A, C8orf58, IRF3, CDC27, SPTSSB, IRF5, DYRK1A, EFCAB13, HSF1, STARD3, SLTM, ADAM10, CNNM4, MED12L, HECTD4, ANKRD44, BIN1, ITGAX, DND1, PCDHGA9, PPP1R15A, ARIH2, MADD, NPIPB13, PGS1, TBC1D5, HHEX, PHKG2, KCNIP3, MARCHF1, TIMELESS, STX1B, RHOBTB2, NICN1, CYRIB, RNF141, GIN1, MUSTN1, KNOP1, CUL3, GGA3, SLC25A33, JHY, MYBPC3, STAG1, STMN3, PLXNB2, BCL3, TNFRSF1A, BCKDK, NDUFA13, FCHO1, MUS81, MS4A6A, KAT8, SPN, E2F2, CIITA, HSD17B13, PPM1M, CRCP, IVD, CCS, TMEM87B, P4HTM, TMA16, HECW2, PPP2R5A, KPNB1, RPL37, MAN2A2, SAG, EPHA1, WDR73, ZNF804A, FDFT1, CEACAM19, SLX1A, NGRN, C1QTNF4, SCIMP, MAPK3, NUP85, GNL3, PACC1, YPEL5, ITGAL, ZC2HC1A, STX4, MTCH2, MINDY2, FCGR2C, DLST, ADAM15, MIF4GD, EMG1, GPN3, TCTN1, DARS1, ACP2, BST1, SPATA31F3, TIMMDC1, ACE, ZNF506, PILRA, CSE1L, STK4, SUCNR1, KLHL11, WDR6, MRPS33, KAT5, SH3GL2, SH2B1, RABEP2, ATXN1, SEC11A, SPPL2B, RRAD, DEMA1, CDK4, UBAP1, MIPOL1, NYAP2, CD47, EIF3CL, MAP1S, KDM3B, LSM7, RAB24, SH3BP1, ATG16L1, GMIP, SEPTIN1, STAT2, GOLGA4, LRRFIP2, ABCA7, SAR1B, ECD, ZNF652, CNIH1, UBAC2, AP4M1, PUS7, DBN1, NDUFS2, ARL6IP4, CD2AP, FAM162A, GPNMB, NEIL2
Column: NIHMS1749810-supplement-1749810_Sup_tab.xlsx-Table21_colocPP4_0_5-Unnamed_16
Caption: donors and quality controls are described in the Supplementary Note, Supplementary Fig. 1–4 and **Supplementary Table 1**

Genes (402): LMAN2L, EIF3CL, PCDHGA9, ZC2HC1A, STK4, TIMELESS, NMD3, ACO2, MYBPC3, STAG1, JHY, ZNF506, ASAP1, GIN1, SH2B1, DCTPP1, QRICH1, RABEP1, CFL1, ASPHD1, RHOBTB2, FLAD1, FCHO1, VKORC1, SPPL2B, ZNF747, RGS6, FADS2, GPR176, TAS2R41, SUCNR1, PLXNB2, SPATA1, DBNDD2, EVI5, ZCCHC2, KAT8, C8orf58, ZNF862, ZNF273, TAF6, STARD3, KDM3B, BORCS7, MARCHF1, GOLGA4, CYLD, RAB24, KLHL11, KCNIP3, NME8, BST1, TNPO3, NUPR1, SH3BP1, SH3RF1, GCH1, TMEM163, KPNA3, SULT1A1, NEIL2, RNASEH2C, SLC24A4, FBXL12, MINDY2, DND1, TBX6, TMEM87B, SLC25A33, ABCA7, COASY, STMN3, NUP85, SPTSSB, HVCN1, VPS26B, WDR6, TLK2, GNGT2, PDLIM2, MS4A4E, SLTM, NCKIPSD, LRRC57, FERMT3, MXD3, APOA2, ITGAX, BIN1, TNFRSF1A, HSD17B13, MAN2A2, NUP160, TEC, KLHL8, MS4A4A, STK39, DBN1, GDPD3, PPM1M, CDC37, ECD, PILRA, LRRK2, MLX, SNAP91, ACP2, FDFT1, P4HTM, NUP42, CAMLG, OS9, PGAP3, GDAP1L1, NUCKS1, MS4A6A, RAI1, POLR2M, CDK4, KXD1, SMIM47, ZNF804A, DGAT1, TIMMDC1, INO80E, MAPK3, XPNPEP3, NDUFA13, CSE1L, CEACAM19, TAS2R60, NGRN, SETD1A, MIF4GD, ZBTB4, NT5C2, TMCO6, MPHOSPH9, ACSM1, CDC23, CD37, SLC7A6, ACE, SBNO1, UBAP1, RRAD, PICALM, EFEMP2, C1QTNF4, LSM7, FAM162A, CSTF1, SULT1A2, ZNF592, GPN3, HECTD4, KCNQ5, RAB29, PLEC, SACK1F, E2F2, TMEM219, SETD6, MPND, ZNF646, SLC28A1, PAM, ARFGAP2, EMG1, IMMP2L, PRSS53, CHRNB1, SGSM2, ZNF232, CTSH, DEMA1, IVD, RNF185, LAT, MAPKAPK5, SPI1, CPAMD8, INPP5F, GMIP, ARL6IP4, NEK4, SETDB2, STX4, COL20A1, AGAP5, SLX1A, KCTD13, RSPRY1, DYRK1A, ERBB2, PHKG2, TUBG2, NT5DC2, TSNARE1, NCSTN, ATXN1, SESN3, MTCH2, TMA16, ZFYVE21, ITGAL, ZNF652, RABEP2, SPNS1, MAP1S, ATP2A3, PPP2R5A, PRMT7, GBF1, PYCR2, CNNM4, FURIN, HHEX, CD2AP, MRPS33, VAMP4, FCGR2A, ATXN2L, GPR108, ACTR5, AP4M1, FGF20, NOD2, CASS4, ANKRD23, MS4A14, UBE2J2, SYT17, CDC27, HSD17B1, DHX40, TSPOAP1, ADAM10, ZNF843, BCKDK, MARK3, PPIP5K2, NDUFA2, CCDC7, LPAR2, GPNMB, NR1H3, TSPAN31, SEC24C, ZNF668, MLH1, P2RY12, USP6NL, CELF1, MAD1L1, RPL37, TMEM116, TREM2, MIPOL1, RNF40, ANKRD39, LAMB2, MED13, DNAJC6, ARIH2, DARS1, CRCP, EIF3C, WDR73, LEPROT, CIITA, FBXL20, CD33, AP1M2, ASAP3, NICN1, KNOP1, RIN3, RNF141, SAG, NPIPB13, CTF1, HSD3B7, TENT4A, STIP1, IRF3, LAMTOR4, INPP5D, DOC2A, PPA2, KLHL7, RABGEF1, RAP1GAP2, IFRD1, JADE2, BCL3, NSL1, TBC1D5, PSMC3, PPP1R15A, MIEN1, GGA3, ATP6V0A1, PCDHA13, UBAC2, IK, SCHIP1, SEC11A, EPHA1, B4GALT3, PUS7, STX1B, SPN, HECW2, SRPK2, PRSS8, CYRIB, SEPTIN1, CNIH1, KAT5, MS4A7, TUFM, SRD5A1, TRANK1, BIN3, SCIMP, ALDH2, GNL3, EFCAB13, SIPA1L2, PPP1R13B, FCER1G, MEX3C, MAU2, NDUFS3, CLDN18, SEMA4A, KPNB1, SDCCAG8, STAT2, DLST, HSF1, NYAP2, CD47, CENATAC, ZCWPW1, TCTN1, CBL, ATG16L1, SAR1B, GPR141, PACC1, CR1, LBH, MUS81, PCCB, FES, CLCN3, CISD2, TMEM54, UNC45A, CCS, PGS1, FAM53C, MUSTN1, PAGR1, ACVR2A, PM20D2, QPRT, ADAM15, YPEL5, DALRD3, PTPRJ, MAP3K2, GPRC5B, SLC9A5, ZNF140, SLC26A1, SNX19, DCAF16, NUP88, FGF3, MADD, CUL3, IRF5, SPATA31F3, HAUS2, MED12L, LRRFIP2, SH3GL2, STAT6, TAOK2, CYP2D6, CNOT1, NEK1, RPL27, NDUFS2, CTSB, KPNA1, KEAP1, ANKRD44, CCAR2
Column: NIHMS1749810-supplement-1749810_Sup_tab.xlsx-Table21_colocPP4_0_5-Unnamed_17
Caption: donors and quality controls are described in the Supplementary Note, Supplementary Fig. 1–4 and **Supplementary Table 1**

Genes (25): GPNMB, GCH1, CD19, IP6K2, PICALM, SPI1, CASS4, EPHA1, ECHDC3, CD33, ADAM10, TMEM163, BIN1, CHRNB1, CLCN3, FGF20, BIN3, NME8, SETD1A, KAT8, CR1, IQCK, MED12L, ITPKB, CTSB
Column: NIHMS1749810-supplement-1749810_Sup_tab.xlsx-Table22_fine-mapping-Unnamed_1
Caption: donors and quality controls are described in the Supplementary Note, Supplementary Fig. 1–4 and **Supplementary Table 1**

Genes (53): STAT2, CNIH1, TSPOAP1, SULT1A2, NME8, CTSB, SEPTIN1, TIMELESS, CDK4, HECW2, SLX1A, TMEM163, PLXNB2, SPN, WDR6, POLR2M, GPR141, SNX19, PCCB, IMMP2L, CCAR2, IFRD1, BIN1, NUP42, CR1, P2RY12, LPAR2, TUFM, E2F2, USP6NL, PSMC3, JHY, KNOP1, CIITA, TMEM54, CHRNB1, PPP1R15A, ITGAL, ITGAX, CASS4, CTSH, QPRT, SH3RF1, SPNS1, PAGR1, PICALM, NR1H3, PYCR2, FBXL12, MED12L, ZC2HC1A, MIEN1, CD33
Column: NIHMS1749810-supplement-1749810_Sup_tab.xlsx-Table22_fine-mapping-Unnamed_2
Caption: donors and quality controls are described in the Supplementary Note, Supplementary Fig. 1–4 and **Supplementary Table 1**

Genes (16): BATF, SREBF2, DBP, HNF1B, SP4, HSF2, PURA, ATF3, ZNF148, SP1, ELK3, SP3, HNF1A, MAZ, PKNOX1, YY1
Column: NIHMS1749810-supplement-1749810_Sup_tab.xlsx-Table23_Motif_BreakR-Unnamed_11
Caption: donors and quality controls are described in the Supplementary Note, Supplementary Fig. 1–4 and **Supplementary Table 1**

Paper: PMC9245609 (part 2 of 2)
